Gene lists read by software from the paper's tables and supplementary files (Rummagene). Names were converted to human gene symbols, whatever the organism studied; row order is not kept.

Genes (6): CD14, IL6, IRAK1, LBP, LY96, TLR4
Column: 40104_2022_816_MOESM1_ESM.docx-0-Gene
Caption: Cells were cultured in **1**  Additional file 1. Primers used for real-time PCR analyses

Paper: PMC9890695
